Source: Rummagene, which extracts columns of genes from supplementary tables. Genes are given as human symbols even where the study used another organism, and not in the table's order.

Genes (8): C12orf57, C2, C3, C4A, C5, C6, C7, C9
Column: main.nxml-Table_2-ID

Paper: PMC11636910
